Gene lists read by software from the paper's tables and supplementary files (Rummagene). Names were converted to human gene symbols, whatever the organism studied; row order is not kept.

Genes (49): ABL1, AKT1, ALK, APC, ATM, BRAF, CDH1, CDKN2A, CSF1R, CTNNB1, EGFR, ERBB2, ERBB4, EZH2, FBXW7, FGFR1, FGFR2, FGFR3, FLT3, GNA11, GNAQ, GNAS, HNF1A, HRAS, IDH1, IDH2, JAK2, JAK3, KDR, KIT, KRAS, MET, MLH1, MPL, NOTCH1, NPM1, NRAS, PDGFRA, PIK3CA, PTEN, PTPN11, RB1, RET, SMAD4, SMARCB1, SRC, STK11, TP53, VHL
Column: v1.xml-Table_1-Gene

Paper: PMC5292059
